Paper: PMC12103447
Gene lists read by software from the paper's tables and supplementary files (Rummagene). Names were converted to human gene symbols, whatever the organism studied; row order is not kept.

Column: 12672_2025_2756_MOESM2_ESM.xlsx-miRBD-miRDB
Genes (402): SKIL, EXOSC9, MBNL3, SLITRK4, SYN2, ENTPD7, DENND2D, TEAD1, ZNF611, USP25, CHN2, PRLR, ZNF680, MPZ, ERBB4, TAF9B, MRPS14, TMEM33, SNRNP48, NEGR1, SRPK2, RPS6KA6, LHFPL3, BCL2L2, ATP2B1, ONECUT2, NEK7, ATXN7L3, CD44, RANBP1, SMCO1, DTNB, ARLN, ARHGAP29, ZNF566, APH1B, SLC25A21, DOCK7, SGIP1, TSTD2, UBE2G1, SORL1, PCBP2, KIAA0825, IFIT5, FRK, SLC28A3, STYX, GMFB, WDR72, CDH2, CALB1, NFE2L3, RAVER2, RASAL2, AUTS2, PTGER3, PARP14, MATN2, FMNL3, PRICKLE2, TRMT9B, ELF5, TMEM130, GIT2, TBCK, HOPX, GCOM1, GRIA1, OLFML2B, RPL36A, PRKCE, SOCS4, GALNT15, DDX3X, AXIN2, JAM2, ZC3H10, CADM2, ZNF714, PCM1, MEX3C, SEPHS1, ISCA1, RAB22A, CYSTM1, SLC12A2, EIF4A1, PMP2, TMEM184A, FKBP1A, PTCH1, CMTM6, RTKN2, DUSP9, ZNF514, ZNF425, SLC38A2, PTH, FERMT2, ESRRG, CADM1, CRADD, GPR180, PAPOLG, GIGYF2, ALDH7A1, OPRM1, PSIP1, KLF8, DERA, DRP2, DYNLL1, ZBTB21, CRIM1, ANTXR1, ANTXR2, PRPF18, GOLGA1, GPR139, HLF, PLEKHG2, BRWD1, ZNF547, HECTD2, PCSK6, FAXC, MBOAT2, LENEP, LY75, PALM2AKAP2, MYOT, MARK1, ZCCHC14, CEP126, ARFIP1, MALT1, TMEM132C, CLEC4C, GIMAP8, CDKN2AIP, AFF3, DSCC1, TNKS2, MGME1, ZNF845, THSD7A, BEND7, NPFFR2, ZNF426, CLASP1, C1orf52, RAD9B, TNFRSF8, DUSP18, ADAM22, ZFP36L1, SMIM10L1, HCN3, LAX1, FBXO33, SH2B3, SYT16, ERO1B, FPGT, ZXDB, SLC35C1, IP6K1, ZNF267, MED23, ITGA1, ANAPC16, SPTY2D1, ADAMTS6, EOLA1, ZNF701, BRCA1, ELMOD2, KCNAB1, HS3ST1, ARSJ, ZNF888, AMMECR1, ZBTB1, PITPNC1, SIX4, GUCY1A1, SCN3A, CEP89, EIF2AK3, PRR27, CKS2, MIER1, TMED7-TICAM2, RBM45, LAMP2, SLAIN1, CEP104, CDO1, MTNAP1, CCNG2, DUSP3, CTNND2, GLRB, KCNH8, SRSF8, MAN1A1, SORBS2, CTXN3, DYNC1I1, ATF6, QTRT2, MSR1, CFAP61, ACE2, EML5, GYG2, DYRK1A, TSPAN31, SGO1, EPC2, CFHR5, BHLHE41, ZNF28, ANKFY1, METTL3, PANX1, TRPM1, ATOSA, IYD, TACC1, FUT9, GTF2I, SETDB2, BACH2, TMTC3, ZNF502, TTC29, ZNF761, PIK3C2A, LYPD1, EDA, TUSC3, KLHL14, YAF2, SFTPA1, COL6A6, HCCS, CFTR, GSK3B, CLEC5A, ZC3H12C, MIER3, GARIN6, DMRT2, ZNF816, HTR5A, CD36, IL20RA, SPATA6, ATRN, MMUT, ZSCAN26, PIP4K2A, BBOF1, ZFP69B, BTNL9, ZNF816-ZNF321P, ZDHHC20, DLG1, KCNS3, NRP2, SCN1A, GNAO1, MATCAP2, PHLDA1, GMNC, QKI, AFG1L, TMEM132B, SDHC, ANKDD1B, FGF14, MAP3K13, ZNF518B, ZNF808, ADAT2, CFLAR, C1orf141, PSMA5, MCCC2, TTC14, OSBPL6, PTAR1, PHC3, ABI1, TBC1D4, XK, VPS53, TICAM2, MOB4, ERCC4, CTSC, SLC16A7, LZTFL1, UGGT1, TET2, SPA17, NRG4, RORA, UCP2, LCOR, ZNF697, ARHGEF26, PRELID2, XG, MRPS18C, NDUFA5, CNOT9, REPS2, LRP6, TCN1, TMEM255A, PRRG4, PROM1, DKC1, SCN1B, FAM151B, ZNF431, CBX5, GDF2, PCDHA9, SHISA9, NT5E, RAB14, CCDC178, SCEL, STXBP5, GPR85, C12orf71, PLEKHB2, KLC1, DMAC1, GPATCH11, NUP153, STARD13, ZSCAN31, TRIM17, PEAK1, GAREM1, FZD5, CALM2, CLPX, VPS45, MAFK, THRB, SLA, ATP13A3, POLR2M, DENND10, ENDOV, SIAH3, GOLPH3L, FAM53C, ZNF570, KDM5A, FSTL5, DCX, PREX2, MIS18A, SH3TC2, SEC63, SEMA6A, CREBL2, METAP2, RDX, WASF3, METTL25, HHAT, PXK, FAM20B, GLS2, NHLH2, VCPIP1, ESM1, CERS5, CHST9, ARHGAP24, PSD3, PPP2CB, CPLX2, CDC73, GPM6B, ERICH3, LRRC15, SMG7, NDFIP1, AFAP1L1, TAB3, ZNF254, MYO16, BCAM

Column: 12672_2025_2756_MOESM2_ESM.xlsx-miRBD-miRWalk
Genes (664): ZSCAN30, RLIM, SLC5A6, MAPDA, F7, GVQW3, NHEJ1, MAEA, LIN7A, STRIP1, UBE2L3, CNNM1, TSLIG3B, PMP2, UBE2N, SIKE1, GRIA4, SP9, AKAP11, ENTPD7, PSMA5, PHLDA3, XIRP1, ECHDC2, RRAS2, SESTD1, CYP4F22, RPRD1B, SHOX, TLE2, FBXL19, CYTH2, NKAIN3, ALG10, GPR157, PCDHA6, CHST6, LINGO2, PRPF38A, CCDC187, TTC38, PDLIM4, ZFP90, ZNF75A, NOTCH2NLB, RAB31, SOST, DCLRE1C, RAPGEFL1, FYCO1, PRELID2, DUOX1, IRX4, CLIC5, FECH, LIMD2, MR1, ARPIN, FCMR, TAFA5, ANAPC10, TBC1D22A, SERPINF2, POU6F2, PUS7L, SYNDIG1, SLC25A11, CADM1, HOXB3, FAM110C, EID1, HNRNPDL, ICOS, ATRN, PCDHA7, OR6B3, LAMP3, P2RX3, ETF1, JAK1, LARS2, BACE1, GDNF, KCNQ3, CCDC180, CHRNB2, MEA1, ALPI, ADGRL3, XXYLT1, PSTPIP1, GATC, CCDC93, TAOK1, RBSN, DNAJC15, CCSER1, CLIC2, SMAD7, NFATC1, ZBTB4, EPM2AIP1, XIRP2, CBFA2T2, KLHDC10, EXOC6B, DCAF10, RPS24, NCKAP1, PCDHA10, GYS1, ZNF578, PTPRD, NT5C2, TSC1, MRPS23, PSG9, BIVM, MYO5B, NOTCH2, CNNM2, ME2, GCM1, KCND3, USP15, PLA2G12A, YARS1, ANKRD36, CCDC80, PSORS1C2, STARD13, RNF170, TREML2, LZTFL1, LPP, RBM12, SPA17, TBC1D5, RAB21, CENPN, CCDC32, CIITA, WDR73, PAX5, MICAL2, SOX5, RAB11FIP1, SYNCRIP, CA12, SNX1, PLXDC1, RAD51B, BCOR, OOSP4A, ZNRF1, LANCL3, FBXO25, RNF43, SRP19, TENM1, TMEM229B, MYO1D, VPS29, TPST2, ATXN1L, MGAT4A, ABHD4, SETBP1, TTC39C, DYRK2, MIER3, ACBD5, EEIG2, PGAP2, ANTXR2, SHISA4, SPIN1, VIPAS39, TMEM86B, FEM1B, MRGPRF, GMNC, PLA2G4E, SACM1L, GLDN, BMAL1, SLITRK2, CEP41, DACH1, LSM6, RNASEH2B, TMEM53, HS2ST1, RTN3, DPP6, KCNK10, CHD2, CNTLN, POLR1D, GPATCH2L, KRTAP19-1, PTPRR, RPL23A, GPAT3, PPP2R2B, GPCPD1, MSR1, HPGD, RPH3A, PTPRT, RGS8, PCDHA11, KRABD4, CMIP, MARCHF10, TMCO4, PTPN13, ZWILCH, MAP3K9, VWA5B1, ARHGAP42, PCDHA8, ZNF250, MS4A4A, QTMAN, PSD3, ALG10B, GUCY1A1, PSMB2, DIAPH2, SLF2, LYRM2, INSYN2B, SMUG1, GLT6D1, VOPP1, CUX2, ASAP2, ZNF544, DHRS4, DPYSL3, ANKRD13A, DTNBP1, SERPINB5, PARP11, PCDHA12, LRRC75A, NEK4, HIVEP3, SRGAP1, LRRK1, NKX2-5, TAF5, APOBEC3C, GNAL, FAM234B, TRMT44, CASQ1, RGS5, USP13, SEMA5A, RMND5A, LTAP1, SLCO2A1, ACSL1, OR2H2, CMBL, TLR4, STAT5B, GRIN2B, BSPRY, JUP, CACNG5, TCOF1, SOX6, CAMK2N1, RAB3B, SYT14, VAMP7, WASF3, SEMA4G, TEF, THOC2, ATG4A, TTC24, NOS1AP, FGFR1, DAPK1, DCLK1, KSR2, ASPH, CYTH3, SYNPO2, POMGNT1, KLF12, AGR2, IL5RA, DTNA, TAT, TRPC5, KRABD2, LRRN1, BCL2L15, CD28, FEZ1, DLG4, RNF150, PSME3IP1, RASL12, KCNB1, CXCL10, DENND1B, PAIP2B, YME1L1, TMEM239, SLC7A1, FRMD3, CRTAP, ZNF678, RNASE9, GPR137C, IKZF5, CDH5, PCDHA1, ZBTB38, DCDC2C, ZNF436, H2BC4, THADA, RFT1, SLC35D1, CLCN5, GDF2, DSC3, CELF3, ARL17A, HBS1L, ITSN1, BORCS5, FHIP1A, COPS8, UQCRB, KAZN, ITGA1, MRPL23, F2RL2, FSTL1, LMNA, RPS29, DUSP3, CBFA2T3, ADGRG4, SSTR1, NKX3-1, SUCLG2, SLFNL1, PDE11A, NIPSNAP3B, MYLK3, FEM1A, C1D, SEC61A1, SYN2, PRKAR1A, ABL2, UBAC1, TP53BP1, FLT1, ABHD5, KCNJ13, SSPN, SRMS, TRDMT1, SLC2A13, KCNS1, TBX18, PLAAT1, ADCYAP1, TSHZ2, UBE2J1, CWC25, CD209, HLA-DQB1, PCDHA9, NEGR1, MEN1, PPP2R1A, DAPK2, MAPK10, C1orf226, LCLAT1, ABO, HAGH, PAFAH1B2, CRX, ENAM, PDGFD, PKIG, EIF4H, POLA1, ENO2, CMTM4, UBE2W, C9orf85, CCNYL1, CALCOCO2, NEUROG3, HDAC7, GPSM2, ZDHHC24, AMMECR1, BEST3, PALM2AKAP2, SAMD9L, RAB36, UNC119B, SLC10A7, ZBTB37, MAPK4, KIF17, LFNG, ATOSB, SLC30A10, MARCHF6, NSL1, C18orf54, CCDC34, DCTN4, KAT7, CLPSL2, ICAM4, FTCD, SLC22A23, INO80D, FHL1, TOR1AIP1, AFF2, NCAM2, GAB4, SPRYD4, SIAH3, RAB38, MED22, SH2D4B, MPP2, MON2, NEK5, ADGRD2, SNX21, SIK1, DPH1, RBFOX2, RTN2, SRPK2, TWF1, COL5A3, ZNF514, TRMT5, P2RX7, KDM2A, FAM222B, ASXL2, CHIC1, PXDN, FBXL20, ZBTB8B, GRIK3, KCNJ11, EPB41, THAP3, TGFBRAP1, SLC60A1, ITPRIP, MGAT5, NOS1, GOLGA7B, SLC38A4, SDHC, PLEKHG2, KLRD1, STIM1, SLCO4A1, HPS4, TGM2, ATP2B3, ACAP2, KRT74, EIF1B, RNF8, EIF1, DMP1, GDPGP1, RASSF1, STRADA, PCDHA3, PCDHAC1, XIAP, N4BP1, FARP1, NLGN1, SIPA1L1, RGPD5, PDK3, SPON2, LNPEP, FAM204A, SERPINH1, THOC1, PKHD1L1, ANTXR1, CYP4F3, TET2, AP1M1, ATAD1, PCDHA5, ITGB8, OAS3, LIPA, CHRNB4, NUCLEOLIN, MAP4K4, IL12RB2, DHRS4L2, TMCC1, BOD1L1, DCAF4L1, AP5S1, DDIT4L, SPAG16, DHX36, PCDHAC2, CCDC88A, ACSL6, TPRG1, NAXD, PCDHB7, HNRNPA1, CKAP5, MUC21, ABCG5, GSK3B, PLEKHM2, SACK1F, PDYN, SORBS2, SEMA6B, PRDM15, ACVR1C, INSM1, OVCA2, RNF182, PDE2A, MBD1, WDR77, PTTG1IP, DMBT1, PTGS1, KRR1, PCDHA4, HES2, SBF2, SCN3A, KIAA0586, NID1, PARVA, NCALD, ITM2B, DLX3, NCBP3, KBTBD12, GRIA3, SNX18, VANGL2, TPMT, PIK3R3, MIPOL1, HDDC3, B4GALNT2, ZNF726, SPOUT1, ERLIN2, PTPRB, CLIP2, SNX19, LHX6, ECHDC1, LRRC14, KCNK2, PCDHA13, OTUD7A, NR2C2, EPN1, TSPAN18, PRC1, RIMBP2, CASP1, PATE3, PCSK5, AP3B1, ADGRE1, SEMA6A, CCM2L, PPP1R12B, MLEC, MAPK7, RGMA, PDE4D, SMIM8, PCDHA2, MARK2, SAP30L, RAPGEF2, RBM12B, SALL2, TMEM8B, PARP9, USP49, SMAD9, SH3BP5L, ST6GAL1, AQP8, WDPCP, TPM1, NPTXR, ATP10B, ETS2, GMPS, FBXO41, GMEB1, FOXP1, GNAZ, PRCD, TRIM71, BACH2, ZCCHC14, HOXA13, DNTTIP2, TNRC6B, GNA13, SPRTN, BTBD9, MSTO1, FEM1C, SHH, NR6A1, SGCB, SYNJ2BP-COX16, CPB2, PIGM, RAB5B, AMACR, EHMT2, RBM28, PDE7A, RAP1GAP, BBX, OMD, ATRX, BCAT1, TTC7B, PPM1H, CUX1, HDAC9, TRPM3

Column: 12672_2025_2756_MOESM2_ESM.xlsx-miRBD-miRTarBase
Genes (52): ADCY9, DYRK1A, SKIL, CRADD, LMNB2, GDE1, ZNF85, ELAVL1, RRP8, CALM2, PLAGL2, CKS2, HTR7, PYGO1, ACE2, SHOX2, DIXDC1, ZNF763, CBX3, NFIB, CHD7, GSK3B, SPRED2, CREBRF, SRSF1, SRRT, PTPRD, USP48, MSH3, DNAH3, GLS2, MATCAP2, GPATCH11, CTC1, MED4, CEP162, CFTR, AR, AKR7A2, PIM1, TMBIM4, RAC2, WNT9A, RORA, CCNG2, ARHGAP15, TAOK1, MIF, FOXA2, ZNF480, FRAT2, BRI3BP

Column: 12672_2025_2756_MOESM2_ESM.xlsx-Sheet3-DYRK1A
Genes (50): SPRED2, ELAVL1, TAOK1, GLS2, USP48, FOXA2, MIF, NFIB, CRADD, MATCAP2, PYGO1, RAC2, ADCY9, SHOX2, MSH3, SKIL, HTR7, DIXDC1, GDE1, CFTR, RRP8, CEP162, SRRT, ACE2, DNAH3, WNT9A, CALM2, CHD7, ZNF763, AKR7A2, CREBRF, GPATCH11, AR, MED4, CTC1, ZNF85, SRSF1, ARHGAP15, PTPRD, LMNB2, CKS2, PIM1, ZNF480, TMBIM4, RORA, CCNG2, FRAT2, BRI3BP, CBX3, PLAGL2
